Paper: PMC5278418 (part 4 of 4)
Source: Rummagene, which extracts columns of genes from supplementary tables. Genes are given as human symbols even where the study used another organism, and not in the table's order.

Column: srep41408-s4.xls-NPC1KO2_vs_WT_LYS-Unnamed_1
Caption: Supplementary Table S3
Genes (2184): CPM, MACF1, HSPA1B, HSBP1, RDH13, TMEM9, ALDOA, WDR36, MISP, FAM3C, SNRNP200, GNAI3, SQSTM1, FH, OSTC, ATP6V1C1, CACYBP, EEF1A1, MTPAP, CAVIN1, SRPRA, S100A6, ATP11C, DNAJC13, ATPAF2, SAR1A, FDFT1, DDX47, STOM, RBM34, SLC7A2, NFS1, CD9, AHNAK, SNRPE, NOC2L, CDC42, COPA, CNP, HNRNPU, GNL3, HIP1, NOC3L, LGALS1, UBXN4, PRPF3, IFI16, TMCO1, HTRA1, RPL11, NAGLU, FLOT2, MRPL11, ANKFY1, AHNAK2, H2AC14, CBX5, RRAS2, TAPBP, COPB1, TOMM20, HSP90AB1, GOLGA2, TUFM, IMP3, ACAP1, PRPF6, TOP1, HAX1, HSPA5, MFF, TUBA1B, CMPK1, SCO1, GADD45GIP1, PPA2, CAV1, FAF2, DDX28, SUN1, ARPC1B, EXOSC4, ELAVL1, CENPV, EGFR, MRPL13, MDC1, MRPL10, RPS9, FXR1, CCT5, RTN4, SURF1, B2M, PCYOX1, RPL17, DPY30, ARL6IP1, TKT, LDLR, ATP1A1, ITPR3, POLDIP3, EIF5, EIF2S1, COX5B, SLC30A5, PPIC, MAN1B1, GPI, RPL14, TMX3, CNOT1, ALPL, HNRNPUL2, SERINC3, SRSF6, COL3A1, PRKDC, ADAM10, PXDN, SLC39A10, AARS1, TUBA4A, NSF, IGFBP7, VDAC2, MRPL19, DPP7, MRPL38, NCKAP1, ACP2, TRIM25, CHCHD4, GPX8, TJP1, TAP1, COPG1, HDLBP, HNRNPF, FAHD2A, GTF3C5, EHD2, ABCE1, CUL4A, MECR, PYCR2, MESD, PSAP, SNRPD3, CTTN, SMARCD1, PI4K2A, SMARCC2, LRPAP1, MPG, AIMP1, EIF3A, KIF4A, STAG2, CYC1, STXBP3, PON2, FLNB, AFAP1, ABHD10, NOP56, CISD2, EXOSC5, DAB2, MAP1LC3B, ARPC5L, FRG1, LYPLA1, YWHAZ, MCM3, SF1, SPTAN1, UTP20, SDHA, EBNA1BP2, CSDE1, TNFRSF10B, TTN, SLC25A22, H1-5, PHF6, KIF21B, ADGRL2, GLT8D1, MRPL52, NAGA, DLAT, GSR, LAP3, SPECC1L, GAA, PPIF, RAB11B, MRPS16, ETFDH, CNPY2, RPS4X, INF2, TBL3, CCT7, EWSR1, SAFB, RAD21, MRPS26, EIF4A3, RPSA, IRF2BP2, ANXA2, HDAC2, LARP1, EIF3C, BAZ1B, CLPP, APOB, NOP9, AGPS, MRPL23, RAP2C, ATAD2, ROMO1, RAB5C, THBS1, NDUFV2, API5, HTRA2, VIM, TSPAN6, COMT, MRPL47, P4HA1, TMEM223, ACIN1, GATB, SMPD4, PELP1, NRAS, KIRREL1, PSMD7, RDH14, TARS1, EEF2, NOP2, OAT, PAM, CHD4, MYH14, GBA1, SEL1L, MARCKSL1, NMT1, SRP72, MRPS27, CDK1, LRRC59, HSPA9, FIS1, HNRNPM, BCAM, ETFB, PMPCA, NT5E, RBM3, DNMT1, NOTCH2, AK4, EMC2, SLTM, MALSU1, ACAA1, HADHB, STUB1, ACSL3, WBP11, RPS15, EFTUD2, MRPS30, BPI, NIBAN2, ATP5PD, ELOB, YBX3, TRIM28, G3BP1, WNT5A, GRHPR, TXNRD1, SSR1, NT5C3A, GPC1, SLC30A1, PSMC3, PUS1, PRPF19, TIMM8B, PIP4K2A, DLD, RPS10, MYDGF, KPNA2, CSNK1A1, CSE1L, GNS, SRSF3, UBQLN1, KANK2, S100A11, TFRC, CYB5A, PTBP1, LGALS3BP, RAB32, PRCP, TMOD3, IMPDH2, TACSTD2, MRPL53, RHOG, XRCC5, AFG3L2, ITGA6, HIGD1A, LETM1, TIMM44, PGAM5, ITGB5, GTPBP4, GNG12, DDX27, SLC7A11, DHRS4, AURKB, MYOF, HADH, SEMA3C, CCDC127, ZNF207, RBBP4, LMNB1, EXOSC2, FASN, NDUFA5, CAT, ECHS1, METTL15, HLA-C, RRBP1, TMX1, MRPL28, NOP10, UQCRQ, COA7, COL4A2, SF3B4, ESYT1, MICOS13, RPL31, MPZL1, SF3A1, FKBP2, COL1A1, ATP2B1, RPL28, DDX39B, CTSA, MRPL17, PTCD3, NAT10, TPM4, MLEC, ALDH2, CHP1, KRT18, GRN, SLC43A3, GOT2, ANXA6, WDR77, HP1BP3, GANAB, TMED4, SMU1, LSM2, ITGA2, SEC61A1, CMAS, SYNE2, TMEM132A, SARNP, EIF5B, FARSB, CTSC, PC, SH3BP4, ITGAV, RPL36AL, PLEK, TXN, GCDH, TWF2, NEXN, PLXNB2, ATXN10, ROCK2, GEMIN5, WDR1, PABPN1, RPL7, SCRIB, PCBP1, MFN1, COL5A1, SPECC1, EPHA5, NUP205, HACL2, ACTG1, TMEM214, VPS35, MAT2A, ARPC4, DNAJC5, DLG1, PRSS21, KPNA6, AATF, AP2A2, ATP2A2, ATP5MK, EIF4E2, ABCC1, EMG1, UTRN, MICU2, TIMMDC1, DNAJA3, TPP1, RBFOX2, RPL13A, PRXL2A, MRPL55, ANKLE2, H2BC14, PLOD3, ACOT13, MFAP2, CCT8, GNB4, ABCC3, CTSL, EIF1AX, NPC1, MTERF3, COPE, RRP8, NOP16, PRKAR1A, SRP9, KIAA2013, PSMA1, RAB8A, MTX1, ISOC2, FADS1, ESD, EPPK1, NOP58, NOTCH3, MRPL34, PSMC5, ITGA1, GALNT3, ATP5MF, DBT, TMEM192, PSMD3, NPNT, NDUFA6, PTK7, ERGIC1, CKAP5, NUP62, AHCY, PDLIM5, SDHAF2, RPL35A, MRPS2, ITPR1, EIF3F, TAMM41, HNRNPUL1, SLC7A5, IDH3A, GRPEL1, ATP5F1D, NT5DC3, IARS1, RAB5B, FKBP4, TMED2, ATRX, RRS1, CRTAP, PLXND1, NACA, CSNK1G2, GFM1, ERP44, RPL27, SORT1, DDX3X, MIMS1, LMBRD1, ANTXR1, BUB3, P4HA2, CAV2, NOL6, MRPS11, KIF5B, NOL10, SEC31A, METAP1, SHMT2, SCARB2, BZW1, ARGLU1, LAMB1, NEGR1, ADAM12, SPOUT1, GTPBP10, CELF1, TRA2A, RNF149, GNL2, ATP5IF1, TOMM40, RPS6, MRPL22, MRPL54, NUDT5, USP39, FEN1, SDR39U1, HSPG2, RAB6A, CA12, DNAJA2, SCFD1, DNAJC11, CTNNBL1, P4HB, NDUFS6, RARS1, SPTBN1, CLN3, ATL2, FANCI, MOGS, SACM1L, SURF4, SLC25A24, ACAA2, DNAJB11, G3BP2, PPIL4, MRE11, H2AC21, TNFRSF1A, ATP1B1, CLPX, EMC10, COPB2, TOR1AIP1, PHIP, NPR3, MYO1E, PDIA6, KTN1, RPL7A, MPRIP, CALR, NRP1, PRPS2, DDX1, LYAR, PDLIM1, NUP160, NUMA1, DEK, COL7A1, GFPT2, CCDC124, PPP1CB, SERPINH1, PLGRKT, SUMO1, ACTN4, SEC63, THY1, TSLIG3B, TRA2B, PAWR, ECI2, TXNDC12, SUPV3L1, LAMTOR3, MRRF, TAP2, SND1, KPNA4, CPSF6, GNB1, NDUFAF3, PQBP1, POLD1, DDX17, HIGD2A, ANXA5, WDR43, CORO1C, PCSK9, PRPS1, GALNT7, CDH13, ANO6, TMA16, ATP5PF, ERGIC2, ASAH1, MRPS10, DHRS7, IPO9, MKI67, EIF2S3, TM9SF2, SLC38A2, FGF2, DAZAP1, RHOT2, SLC22A5, NDUFA11, RPS3A, OSBPL10, PROCR, SMARCA4, ARL1, LMNA, LAMTOR2, SMARCE1, SF3A3, NCEH1, TOR1AIP2, GLG1, PPAN, CKB, CHD1, ISCU, IGF2BP3, TREX1, PCK2, RNPS1, NNT, MRPS12, NUP188, CSTF2, ATP2C1, CSTF3, CRIP2, HABP2, PGRMC2, YWHAH, EDF1, MAN1A2, TRIO, RAB21, LLGL1, TARDBP, RPS3, DARS2, ADGRG1, ALDH18A1, SRP54, FNDC3B, SLC25A1, P3H3, HINT2, CD320, AXL, YWHAB, AKR7A2, DHCR24, MRPL16, ACTL6A, MVP, PHB1, COX4I1, RPS25, GSTK1, DIABLO, ABCB6, WDR12, CANT1, NSUN2, RPL4, SRSF10, SEC11A, UQCR10, RPS15A, VAMP2, CCT2, HAGH, MTFP1, NLN, NDC1, AK3, GLRX3, SPACA1, SNRPB2, NOP14, ACTN1, NDUFS7, SLC25A11, FAHD1, MCCC2, PSMC1, MATR3, ACTR2, RRP1B, CTSZ, ABCF1, TEAD1, YME1L1, HEXB, RBM27, ICAM1, QPCTL, COPS2, FUBP1, RAB9A, PGAM1, CLCC1, GPD2, CD99L2, PGRMC1, ATP5F1A, RBM25, PIGS, PDPR, SF3A2, JAGN1, PDCD6, NONO, PDS5B, RAB14, PTDSS1, TLN1, RAD50, ALDH1B1, CPD, PARP1, NFIC, LMAN2, SYNCRIP, PDE12, CCPG1, HNRNPR, RPL18A, DBN1, RCC1, PRKCSH, LRRFIP1, STIP1, ALDH3A2, TUBA1C, SNRNP40, POLRMT, GATD3, SUPT16H, LGALS3, DDB1, COL4A1, MYO1C, GCSH, NUP50, VCP, PSMC2, M6PR, NUP98, GSTP1, MARS2, RPS20, TUBB3, PPA1, SUN2, NME2, FDXR, PLCB3, NDUFS3, YES1, SCP2, HMGB2, KGD4, PHB2, MPHOSPH10, CNTNAP1, LARS2, FAM162A, LCLAT1, SF3B1, ACKR3, TSFM, PSMD12, SSB, NDUFS8, RAB1A, ERBIN, CDK11A, TIMM8A, PODXL, SLC25A12, CANX, CLCN7, FTSJ3, PEX14, MCM4, CCDC47, ATP5F1B, SET, SUB1, SEC22B, UXS1, PRDX2, VASN, ATAD1, PITRM1, MTHFD2, RRAS, MRPL27, LANCL1, CYB5B, HEXA, FTH1, SNRPN, CPNE1, KDSR, GAPDH, KHDRBS1, FLNA, PTPMT1, EIF5AL1, STX12, PARVA, TOP2B, SNW1, LIMCH1, PIP5K1A, MRPL32, KIAA0319L, CLPB, HS2ST1, GALNT1, TMEM126A, NPTN, SPTLC1, UQCRH, UGGT1, HSPA6, RPS2, L2HGDH, RPS17, IL6ST, NIFK, SLC7A1, TGM2, HARS2, APEX1, HLA-A, DDX39A, ZYX, RDH11, FECH, ALDH7A1, STX5, PAM16, SFN, HSP90B1, EXOSC9, SSR4, RAC1, GLIPR1, RPS16, TBL2, ERLIN2, MYO6, CS, TUBB8, GABARAPL2, RPL8, SRSF1, HNRNPH2, FOLR1, TMED10, PRAF2, TGFBR1, AK2, ARF1, TPBG, EPRS1, ZC3H15, SLC16A3, NGDN, CDH2, NME1, RAB1B, EPHA2, VPS13A, CORO1B, HSPB1, PTPN1, PDIA5, CD70, MRPL51, EIF2A, SCAMP3, PTGFRN, RPL10A, CD151, TRMT112, SOD2, DYNC1I2, U2AF1, MT-CO2, CD59, TNIP1, CALD1, STX4, AKR1C2, SMPD1, DHRS1, CNPY3, IGF2, ILF2, FKBP9, PLPP2, FSTL3, LOXL2, CPSF7, DLST, RIF1, GOLM2, COX6B1, TUBB, RPL27A, TMEM14C, EIF4B, EARS2, SFPQ, BAG2, OSBPL9, GNB2, PLD1, PLRG1, POLR1A, GIPC1, LIG3, UACA, NPC2, RPS19, SRRM1, SDHB, H1-0, RAB42, AHCYL1, VPS45, SCPEP1, AP2A1, DDX19A, BSG, ATL3, CEBPZ, NUP214, CD99, NUMB, NAPA, MRPL46, QSOX2, PLA2G4A, RPS14, GTF2F2, PSIP1, LUZP1, DHTKD1, H1-1, STX16, ATP1B3, GABARAPL1, DAAM1, NDFIP2, ATP2B4, CAPNS1, SLC25A5, KIF20A, ACSL4, DTYMK, DAG1, DPM1, IK, CHCHD3, SNU13, PCCB, APLP2, HM13, EIF3B, POR, ETF1, MSLN, PSMA5, NBR1, VARS1, RANGAP1, RPS24, PPT1, SMC2, RALB, PIGK, MYH10, ALDH9A1, TMED9, RPA1, MRPL48, HSPE1, FKBP3, KIF2A, EXOSC10, PPP2R1A, PRC1, LRRC8A, RPL15, TXN2, ZNF326, AAAS, ENAH, LMO7, MMUT, NCAPD2, HTRA3, RPS11, EPDR1, IGF2R, MTHFD1, DNAJC8, RACK1, SLC38A1, CD46, MGST1, NDUFB5, TRMT10C, NDUFAF4, ACTC1, IFNGR1, CLIC1, PGD, CAPZB, NKRF, ITM2C, RPL22, DST, UHRF1, EIF3M, SEC13, RAB2A, YWHAQ, TMEM33, SLC25A10, RCC2, H3C15, SPCS2, PRPF38A, DDX46, MPV17, MAGOHB, RMDN3, SNRPA1, CHD3, PBRM1, GAR1, USP5, CLTC, EPB41L1, SRSF5, ANKH, HSPD1, STT3B, FLNC, SRSF11, TMEM106B, TMEM165, CYP51A1, DDX10, SARS2, PPP1R12A, WARS2, RAB10, HPDL, UTP6, DHCR7, IGF2BP1, MMAB, UTP4, APMAP, COQ9, EMD, TOMM70, SRP14, ITGB3, RAP1B, YWHAE, ATP6V0A1, EMC7, DDX6, PDE3A, BCKDHB, MRPS17, UBAP2L, SOD1, HMOX1, HYOU1, MYL12B, MRPL43, FKBP10, NDUFA10, ATPAF1, UTP15, PUM3, MCFD2, KIDINS220, EPB41, NUP155, ADCY9, RPL29, MET, PDS5A, FASTKD4, PPIE, GOLIM4, MMGT1, EIF3L, EIF2AK2, CCAR2, ALDH6A1, PKN2, P3H4, DSTN, MFN2, ATP5PO, PRDX3, LRP8, NDUFA13, MRPL21, HTATIP2, DARS1, PDCD6IP, CLPTM1, TMED1, STX7, RHOC, SFXN1, HDHD5, MRPL14, ATP5MG, BCAP31, EIF6, GRSF1, MRPS22, MRPL39, PES1, MIF, CPT1A, COMMD9, NID1, ADAM9, VCL, DAD1, PDHB, ACOT2, CYB5R3, UTP3, DDX20, ATP6V1D, PDHA1, CNBP, FAM234A, CPS1, SLC3A2, MCU, NQO1, RPS7, SLC25A19, ATP6V1H, RBM28, IARS2, EPHX1, IPO7, DIMT1, STXBP1, CLIC4, EIF1, TIMM10B, TACO1, NDUFV1, RARS2, NUCB1, BCAT2, DYNLL1, EXOSC8, CDC42BPB, ABCB10, P3H1, LAMTOR5, FAP, ACADVL, DDX21, UQCRC1, MRPL4, PDLIM7, HNRNPA0, PTPRJ, RBM8A, POGLUT3, FPGS, NUP93, EIF4H, RPF2, ARHGAP17, DDX24, CKAP4, NDUFA2, EMC8, SERBP1, DAP3, MRPL24, H1-10, CALU, BMS1, TARS2, APOOL, ASPH, ABCF2, NDUFA9, PA2G4, LGMN, F3, GNAS, TIMM10, SLC29A1, PDAP1, SLC15A4, BUD23, MCM7, CLNS1A, SKP1, LONP1, SORL1, FAU, TUBB6, MAN2A1, ZMPSTE24, MRC2, MRPS6, TSPAN3, PFN1, RCN2, KIF14, SORBS2, XPO1, HNRNPD, RFC5, HNRNPH3, CLN6, CALM1, DYNC1H1, PRPF31, CSTF1, NUCLEOLIN, FUBP3, RPS8, HSDL2, MRPS31, MCAT, MRPL15, MRPS34, ACOX1, ATP6V1E1, EIF2S2, CYB5R1, ACADM, TPP2, SPPL2A, IMMT, GNAQ, APOO, SF3B2, RPS21, HCFC1, SSBP1, ITGB1, SRP68, LSS, ELOC, UQCRFS1, VWA8, FSCN1, PPIA, HEATR1, JUP, PABPC1, NDUFB3, NAXE, FARP2, NPEPPS, PLP2, STRAP, ARCN1, EEF1B2, RPS28, RPL23, RAB27A, TRIP13, TMED3, PRDX5, TSPO, LUC7L2, HNRNPA1, HIBCH, CD63, RACGAP1, CAD, PRMT1, IQGAP1, SRRT, HACL1, ABCD3, DDRGK1, MIPEP, LIFR, ECH1, EIF3I, H3-3A, KRAS, ANLN, SLC16A1, RUFY1, SUCLG1, HMOX2, XRCC6, NDUFS2, TAX1BP1, CXCR4, LPL, TAGLN2, DHX8, STOML2, NOL9, RPL18, IGF1R, GTF3C1, GSTM3, VDAC3, DMD, MRPS7, DDX18, COX6A1, ETFA, EHD3, FHL1, NHERF1, NOL11, C8orf82, SF3B5, CYSTM1, MYH9, CSTB, HLA-B, GIGYF2, SRSF7, YBX1, RTCB, SMARCA5, MRPL49, HSD17B8, ABLIM1, GATAD2B, GRB2, PDIA4, RPL21, NUP54, BANF1, EMC1, SEC24C, MARCHF5, MAGED2, ECI1, SPTBN2, ITGA11, FLOT1, S100A10, ARSB, DIS3, GLA, MAP1B, AIMP2, CNNM3, GLB1, MARCKS, EEA1, PDHX, SNRPA, TM9SF4, RFC4, BAG6, RFTN1, TPD52L2, KRR1, TOP2A, PLD3, ME3, PDCD10, TCIRG1, SLIRP, SOAT1, NEU1, LAMC1, NDUFAF1, RPL7L1, SLC25A29, CCT6A, REEP5, ABHD11, B4GALT1, WDFY1, MYBBP1A, MPDU1, RPS18, PRIM2, DDX56, CCDC86, AKR1B1, ABCC4, AP2S1, RECQL, ARL6IP5, HK1, ANXA1, RPS5, PSPC1, FAT1, NCAPG, PALM2AKAP2, NCSTN, H1-3, U2AF2, NARS1, COX5A, WDR5, RCL1, UFL1, ORC3, RFC3, CPSF1, CAPZA1, H2AC20, NXF1, HNRNPAB, SRRM2, DHX16, LAMA5, RCN3, DDOST, CAPZA2, ALDH3B1, SMOC1, ACLY, TMEM87A, TMPO, BPNT2, FBLL1, H3C1, HSPA8, ITM2B, NUP133, RPS13, FDPS, NPLOC4, RPA3, HNRNPH1, TOMM6, GCN1, C8orf33, COPZ1, ETHE1, LRRC8D, COXFA4, YARS2, NDUFB10, CTNNAL1, RPL32, RALA, NT5DC2, ESYT2, ABCD1, RPL38, COQ8B, CREG1, CHLSN, PAICS, DHX30, FLII, ATP6V1A, FMNL2, EDIL3, PPFIBP1, CLTA, CSRP2, ATP6V0D1, SNRPC, PICALM, RPL10, ILF3, PSMA6, FABP5, DHX9, DSG2, NDUFS5, IKBIP, LDHA, C1QBP, TMEM126B, SMC4, RANBP2, SEH1L, MACROH2A1, PTPRK, LAMTOR1, TMED7, CARS2, ARPC1A, GPATCH4, TXNDC5, VAPB, SMARCC1, NHP2, SON, ATP5ME, NIPSNAP2, SDF2L1, RPLP0, RBM39, FXR2, PANX1, DDX23, GTF2I, ELAC2, PPOX, TIMM50, NDUFB4, ANXA3, RBM26, SPCS3, PLS3, TMEM65, MYL9, RPL5, CFL1, TUBG2, PLEC, CHERP, MYO19, LPCAT1, LDHB, LRWD1, ANO10, PLBD2, AIFM1, ADPGK, NIPBL, GOLGA4, RPL34, CRAT, PRDX6, THRAP3, NDUFB9, HSD17B10, CTNND1, CAVIN3, MBOAT7, H2BC21, RTN4IP1, ACAT1, PRRC2C, HNRNPDL, RPN1, PSME1, SNAP23, POLR1C, RAB18, TCOF1, MCCC1, H4C1, MRM3, FUS, MRPS9, NOLC1, HSD17B4, BCLAF1, ERH, ATP6V1B2, DDX41, ERO1A, LPCAT3, MRPL12, CLU, SLC1A5, TAGLN, UTP18, RAB23, UNC45A, TFB2M, EIF4E, DHODH, ERAL1, GOLPH3, LYRM7, FADS2, GGH, HPCAL1, EBP, GM2A, ABCB7, SPNS1, GPX1, SDF4, TIMM23, RUVBL1, SSRP1, TSR1, ACTR3, CD74, LIMA1, RTRAF, CCT3, RHOB, GUK1, TIMP3, PRKAR2A, DDX5, NCLN, ATP6AP1, SLC25A13, VAPA, PYCR1, CAPRIN1, SPTLC2, CTPS1, SNTB2, ENG, HDAC1, NOMO2, SLC35F6, GLRX5, OXA1L, NDUFA8, LACTB, STK26, PABPC4, RFC2, PSMC4, RAI14, IPO5, STEAP3, MTCH2, ATXN2L, HNRNPL, PSMD11, HNRNPK, FERMT2, PTGES2, RPL3, PRORP, VDAC1, MRPS18A, NUP107, GDI2, DNM1L, GART, HMGA1, HNRNPA2B1, PTRH2, EIF3J, TRNT1, RPL9, PLOD2, ACTG2, CHCHD2, DMAC1, PTPRF, EXOSC7, RCC1L, CACNA2D1, AGRN, HIBADH, DCXR, IDH2, SNRPD1, PVR, RBM17, RPL26, TIMM9, APP, ARMC1, RPL24, SLC25A6, PCMT1, SCCPDH, SLC27A2, CHCHD6, LARS1, PHGDH, VRK1, RAE1, PEAK1, GLIPR2, RRP12, PRPF40A, UBTF, NOTCH1, ALCAM, DHX15, LUC7L3, PPP2CA, ECE1, CD276, RPLP1, TOMM22, RPS27, RPL12, NUDT19, SLC25A3, FKBP8, EIF4A1, NUDT21, EIF4G2, STX6, GNA13, AKAP8, SFXN3, AP2M1, ERGIC3, MIA3, PDIA3, CTSB, DDX42, LIPA, EPB41L2, PPP1R18, LRPPRC, MTA2, NCAPD3, RPS27A, MDH2, OSBPL8, CALCOCO2, IFITM3, HNRNPC, DDX50, CASK, MRPL42, NIT2, HPRT1, VPS26A, KARS1, TOMM5, DDX54, UQCC2, CBX3, MAGT1, PPL, MAK16, MGST3, MYO1B, ATIC, EZR, NDUFAB1, RCN1, PACSIN2, NDUFB11, PSMD13, NSUN5, FOXK1, SUCLA2, KPNB1, MCM5, FARP1, SUMF2, ITGA5, MYL6, BASP1, MTX2, EMC3, MACROD1, MRPL40, ATP5PB, LAMP1, VANGL1, CCN1, AP2B1, RPLP2, PPIH, NUCB2, CSNK2A1, GLS, USP10, TPI1, SF3B3, SCD, ACAD9, NF2, MRPL45, PSMD1, FN1, CISD1, HSPA13, MRPL58, RBMX, GNAI2, ARF4, CDC5L, MRPL44, BST2, PML, OGDH, ACO2, ARF6, TCERG1, LMNB2, LSG1, PCBP2, ALYREF, MTREX, TMEM201, FBN1, OPA1, BTF3, AQR, CAP1, EVPL, LTBR, ATP5F1C, ANPEP, NOC4L, MSN, COX6C, PARK7, GTF3C4, AGPAT5, THOC2, LAMP2, TIMM13, MRPL50, NHERF2, CXADR, CRIM1, SART1, NDUFS1, TMEM43, ATAD3A, TRABD, TRAM1, SLC12A2, PNN, SERINC1, BCL2L13, CD44, HMGN1, RBM4, PSAT1, NDUFAF2, RPL30, PLOD1, SDAD1, RAB35, TUBB4B, FARSA, RALY, C4A, MIX23, ARHGDIA, HACD3, MRTO4, YWHAG, ALDH5A1, PUF60, TMTC3, EIF3D, CDCP1, CSRP1, CRYZ, FAR1, RPL22L1, COA6, CMC1, CCN2, RAB7A, COLGALT1, CCDC51, ST13, SLC4A7, RPL36, POLDIP2, PRDX4, CTNNB1, HNRNPA3, PRPF4, ENO1, MFAP1, ACOT9, PTGES3, SRSF9, RDX, MRPL41, FTL, LBR, UTP14A, HSD17B12, DNM3, LMAN1, AKAP1, DUT, CBR1, DNASE2, TEX10, KIAA1671, MRPS18B, WDR3, MRPL37, RPL23A, GJA1, UPF1, AUP1, RAN, MYO18A, GPRC5A, SLC25A4, NIPSNAP1, RPL6, PGK1, TFB1M, DRG1, COX7C, NOA1, MTCH1, IDH3G, COX15, ATAD3B, DNAJA1, EEF1G, CPT2, CTNNA1, JAK1, ELOVL5, MRPS28, S100A4, DDB2, CDC73, RPL35, VAT1, SLC27A4, NDUFA12, NUP210, MTHFD1L, VASP, CIRBP, CD55, OCIAD1, G6PD, TXNIP, MOV10, SRPRB, WDR75, RAP1A, BCKDK, MRPL2, RBBP7, IFI30, ARSA, NDUFB6, PTPRS, LNPEP, GOSR1, MORF4L1, SUCLG2, SNRPD2, CTDSPL2, CLPTM1L, PFKP, PKM, TMX2, PRPF8, NADK2, COL12A1, GNA11, MRPL20, U2SURP, LAMA4, NSA2, SNRPF, MCAM, PWP2, TPR, GALNT2, CD109, HADHA, CTSD, RPL13, SLC2A1, SGPL1, PHF5A, PPIB, PMPCB, CDKN2A, BOP1, TM9SF3, FBL, ILK, OXCT1, OXNAD1, IMMP2L, OSMR, SF3B6, TOR1A, CPOX, CYCS, GLUD1, EEF1D, BRIX1, PALLD, NOSIP, MRPL18, SMCHD1, RUVBL2, PFKM, DECR1, TGFBI, TRAP1, ADAR, DNAJC10, FASTKD2, MAN2B1, RAB31, PTRH1, MRPS35, RRM1, TXNRD2, SPRYD4, UBE2I, RBM14, TPX2, KIF23, RPN2, PAFAH1B1, AGMAT, ATP6V1G1, ATP13A1, HMGB1, MRPS25, PRDX1, PSME2, PSMB5, TCP1, AKAP12, NUDC, PDXDC1, APRT, IDH3B, MANF, ARPC2, SEC23A, RPL19, SDCBP, SLC1A4, TNC, MRPS5, IVD, NFU1, ARL8B, IFITM2, FNDC3A, UQCRC2, PIGU, CLYBL, NSDHL, ASCC3, HSP90AA1, PDCD11, THOC5, TMEM59, TFAM, SMC1A, MTDH, MRPL1, RPS12, ERMP1, PNPT1, GNAI1, EIF4G1, RAB34, LPCAT4, RPS23, FIP1L1, UBA1, EPN2, PPP1CA, AGK, UQCRB, BCAS2, CCT4, RSU1, CMSS1, CD81, EIF3H, MRPL9, RHOA, BCKDHA, L1CAM, TMEM11, RPS26, POFUT1, CDC27, SCARB1, BCS1L, ZC3HAV1, MRPS23, GOLGB1, FSTL1, VAMP7, RSL1D1, H2AZ2, OXSR1, PACSIN3, PTP4A1, ERLIN1, TNPO1, MYADM, HCCS, FKBP11, KHSRP, ALG1, VAMP8, ITGA3, AARS2, SAMM50, NAP1L1, PSMA7, TECR, ARPC3, DKC1, MRPL3, LIN7C, SMC3, SAFB2, COX20, ME2, RMDN1, COX7A2, ERP29, TRIM14, TIMM21, NPM1
